Gene lists read by software from the paper's tables and supplementary files (Rummagene). Names were converted to human gene symbols, whatever the organism studied; row order is not kept.

Genes (20): BACH2, BCL2L11, CCDC88B, CD226, CD28, CLEC16A, FOXP1, HDAC7, IL2RA, MMEL1, MST1, NFKB1, PRKD2, PSMG1, RIC8B, SH2B3, SIK2, TCF4, TNFRSF14, UBASH3A
Column: 12920_2024_1927_MOESM3_ESM.xlsx-SupplementaryTable1-Unnamed_1

Genes (801): A2M, AADACL2, AANAT, ABCA5, ABCB1, ABCB11, ABCB5, ABCC1, ABCC11, ABCC2, ABCC4, ABCG2, ACACB, ACAD8, ACE, ACE2, ACHE, ACO2, ACOT13, ACP1, ACP3, ACSBG1, ACTA1, ACTB, ACVR2A, ADA, ADAM10, ADAM17, ADAM9, ADH1C, ADORA1, ADORA2A, ADRA1B, ADRA1D, ADRA2A, ADRA2B, ADRA2C, ADRB1, ADRB2, ADRB3, ADSS1, ADSS2, AGTR1, AGTR2, AHCY, AHR, AIFM1, AKR1B1, AKR1C1, AKR1C3, AKT1, AKT2, ALB, ALDH2, ALK, ALOX15, ALOX5, ALPG, ALPP, AMY1A, AMY2A, AMY2B, ANTXR1, ANXA1, ANXA5, AOC3, APCS, APEX1, APOC3, APP, APRT, AQP1, AQP3, AR, ASNS, ATIC, ATP1A1, ATP2A1, ATP2C1, ATP6V1A, ATP6V1B2, AURKB, AVPR1A, AVPR1B, AVPR2, B2M, B4GALT1, BACE1, BCAT1, BCHE, BCL2, BCL2L1, BCL2L2, BDKRB2, BHMT, BIRC5, BPHL, BST1, BTK, C1S, C3, CA1, CA2, CA5A, CA6, CA9, CACNA1A, CACNA1B, CACNA1C, CACNA1D, CACNA1H, CACNA1I, CACNB1, CACNB3, CACNG1, CAD, CALB2, CALCR, CALM1, CALR, CAMK1D, CAMK1G, CAPN3, CAPNS1, CASP1, CASP3, CASP8, CASR, CBR1, CCKBR, CCL3, CCR2, CCR4, CCR5, CD163, CD19, CD1D, CD2, CD22, CD33, CD38, CD3D, CD4, CD40LG, CD79B, CD80, CD86, CDA, CDH5, CDK1, CEACAM1, CEACAM5, CELA1, CENPE, CES1, CFB, CFD, CHEK1, CHP1, CHRFAM7A, CHRM1, CHRM2, CHRM3, CHRM4, CHRM5, CHRNA4, CHRNA6, CHRNA7, CHRNA9, CKM, CKMT1A, CKS1B, CLC, CLCN2, CLK1, CLK3, CMA1, CMAS, CMPK1, COMT, CPA1, CPA6, CPB1, CPB2, CPS1, CRAT, CRBN, CRH, CRHR1, CROT, CRP, CRYZ, CS, CSF1R, CSF2, CSF2RA, CSF3R, CSNK1G3, CSNK2A1, CSNK2A2, CTBP1, CTH, CTLA4, CTRB1, CTSD, CTSG, CTSS, CTSV, CXCL12, CYCS, CYP11A1, CYP11B1, CYP11B2, CYP1A1, CYP1A2, CYP1B1, CYP24A1, CYP27A1, CYP27B1, CYP2A6, CYP2B6, CYP2C18, CYP2C19, CYP2C8, CYP2C9, CYP2D6, CYP2E1, CYP3A4, CYP3A43, CYP3A5, CYP3A7, CYP4B1, CYP51A1, CYSLTR1, CYSLTR2, DBH, DBI, DCK, DCPS, DDC, DGAT2, DHFR, DHFR2, DHODH, DHPS, DIO3, DLAT, DNTT, DPEP1, DPP4, DRD1, DRD2, DRD3, DRD4, DTYMK, DYRK1A, ECE1, EDN1, EDNRA, EDNRB, EEA1, EEF2, EGF, EGFR, EGLN1, EGLN2, EGLN3, EIF4E, ELOVL5, ENG, ENOX2, EPAS1, EPHB4, ERBB2, ERBB3, ERBB4, ERN1, ESR1, ESR2, ESRRG, EZH1, F10, F11, F12, F13A1, F5, F7, F8, FAAH, FABP1, FABP2, FABP4, FAH, FBP1, FCER2, FCGR2A, FCGR3A, FDFT1, FDPS, FGB, FGF1, FGF2, FGFR1, FGFR2, FGFR3, FGG, FHIT, FKBP1A, FLT1, FLT3, FLT4, FMO3, FSHR, FST, FTCD, FTL, FUBP1, FYN, GABBR1, GABBR2, GABRA1, GABRA3, GABRA5, GABRB2, GABRG2, GABRG3, GAMT, GAPDHS, GART, GBA1, GC, GCK, GCLM, GCSH, GLIPR1, GLO1, GLP1R, GLP2R, GLRA1, GLRA2, GLTP, GLUD1, GLUL, GNAS, GNMT, GNPDA1, GNRHR, GP1BA, GPC1, GPHN, GPI, GPX1, GRB2, GRIA2, GRIA3, GRIA4, GRIK2, GRIK3, GRIN3A, GRM3, GRM5, GSK3B, GSS, GSTM1, GSTM4, GSTP1, GUSB, HAO1, HCK, HDAC1, HDAC3, HDAC4, HDAC6, HDAC7, HDAC8, HGF, HIF1A, HIF1AN, HINT1, HIPK3, HMGB1, HMGCL, HMGCR, HMGCS1, HMMR, HMOX1, HMOX2, HPRT1, HRH1, HRH2, HRH3, HSD11B2, HSD17B10, HSD3B1, HSP90AA1, HSP90AB1, HSPA8, HTR1B, HTR2A, HTR2B, HTR2C, HTR3A, HTR3B, HTR4, HTR5A, HTR6, ICAM1, IDE, IFNAR1, IFNG, IFNGR1, IGF2R, IKBKB, IKBKG, IL10, IL12B, IL13, IL15, IL17A, IL1B, IL1R1, IL2, IL2RA, IL2RB, IL2RG, IL3RA, IL4, IL4R, IL5, IL5RA, IL6, IL6R, IMPA1, IMPA2, INPP5B, INS, INSR, IRAK4, ITGAL, ITGB1, ITK, JAK1, KAT5, KCNA4, KCNH2, KCNJ1, KCNK2, KCNK3, KCNMA1, KCNQ3, KEAP1, KIF11, KIF1A, KISS1R, KIT, KLK1, KLK3, KLKB1, KRAS, KRT12, KRT16, LCK, LCN9, LCT, LCTL, LDHA, LDLR, LEPR, LGALS1, LGALS9, LHCGR, LIG3, LIMK1, LPL, LTA4H, LTF, LYZ, MAOB, MAP1A, MAP2K2, MAPK1, MAPK10, MAPK3, MAPK8, MAPK8IP1, MAPK9, MAPKAPK3, MAPT, MARCO, MAT1A, MB, MBL2, MC4R, MCAT, MCL1, ME2, ME3, MERTK, METAP1, METAP2, MGMT, MIF, MMAA, MME, MMP1, MMP3, MMP7, MMP9, MPL, MS4A1, MSRB2, MTOR, MTR, MYH11, MYH14, MYL6B, NCOA1, NEU2, NFKB1, NFKB2, NFKBIA, NGF, NISCH, NMNAT1, NMT1, NMT2, NOS2, NPY4R, NQO1, NQO2, NR1D2, NR1H4, NR1I2, NR1I3, NR3C1, NR3C2, NRIP1, NSF, NT5M, NTRK3, OAS1, OAT, ODC1, OPRD1, OPRK1, OPRM1, ORM1, ORM2, OXTR, P2RY12, P4HB, PADI4, PAEP, PAH, PAM, PAPOLA, PARP1, PARP2, PARP3, PC, PCCB, PCK1, PCSK1, PDE11A, PDE3A, PDE3B, PDE4A, PDE4B, PDE5A, PDGFB, PDGFRB, PDK1, PDK2, PDPK1, PDXK, PFKFB1, PGD, PGR, PIK3CA, PIK3CB, PIK3CG, PIK3R2, PIN1, PITPNA, PKIA, PLA2G2A, PLA2G2D, PLA2G2E, PLA2G7, PLAT, PLAU, PLG, PNLIP, PNP, POLB, POLK, PON1, POU2F1, POU2F2, PPARA, PPARD, PPARG, PPBP, PPCDC, PPIA, PPP2R1A, PPP2R5C, PRG2, PRKACA, PRKACB, PRKCA, PRKCB, PRKCD, PRKCE, PRLR, PROCR, PRSS1, PRSS3, PSAP, PSMB7, PSMB9, PSPH, PTEN, PTGDR2, PTGER1, PTGER2, PTGER4, PTGIR, PTGS1, PTGS2, PTH, PTH1R, PTH2R, PTK2, PTPN4, PYCR3, RAB8B, RALBP1, RAP2A, RARA, RARB, RARG, RBP3, RBP4, RDX, RHO, ROCK1, ROCK2, RORA, ROS1, RPIA, RRBP1, RRM1, RRM2, RRM2B, RXRA, RXRB, RXRG, S100A7, S100P, S1PR1, SCN10A, SCN5A, SCN9A, SCPEP1, SCTR, SDHA, SEC14L3, SELP, SERPINA1, SERPINA5, SERPINA6, SERPINC1, SERPIND1, SF3B1, SHBG, SHMT1, SIGMAR1, SIRT5, SKP1, SLAMF7, SLC10A2, SLC11A2, SLC16A1, SLC16A3, SLC18A2, SLC19A1, SLC22A2, SLC22A5, SLC22A6, SLC22A7, SLC22A8, SLC25A5, SLC25A6, SLC2A5, SLC36A1, SLC41A1, SLC47A2, SLC4A10, SLC52A2, SLC5A1, SLC5A5, SLC6A12, SLC6A2, SLC6A3, SLC6A4, SLC7A11, SLC7A5, SLC7A8, SLC8A1, SLCO1A2, SLCO1B1, SLCO1B3, SLCO2A1, SLCO2B1, SLCO4C1, SLK, SMO, SMOX, SOD1, SOST, SPHK1, SPHK2, SPR, SQLE, SRC, SRD5A3, SREBF1, SRPK2, SSTR2, SYN1, TAAR1, TACSTD2, TARS1, TF, TFPI, TGFB1, TGM3, TGM7, TLR2, TLR4, TNF, TNFRSF10B, TNFRSF17, TNFRSF8, TNFRSF9, TNFSF11, TNFSF13B, TNNI3, TOP1, TOP2A, TOP2B, TPH1, TPH2, TPI1, TPK1, TPR, TPSAB1, TPSB2, TRAPPC6A, TRDMT1, TRHR, TRPM6, TRPM8, TRPV1, TSHR, TSPO, TTK, TTPA, TTR, TUB, TUBB, TUBB1, TUBB3, TXNRD1, TYMS, TYR, UBB, UBR4, UCK2, UGT1A1, UGT1A4, UGT1A6, UGT1A9, UGT2B15, UGT2B7, UMPS, UPP1, UROD, VCAM1, VDR, VEGFA, VLDLR, VWF, WARS1, WEE1, XDH, XPO1, YARS1, YWHAE, ZFY
Column: 12920_2024_1927_MOESM3_ESM.xlsx-SupplementaryTable6-Unnamed_2

Genes (377): A2M, ABCB1, ABCB11, ABCB5, ABCC1, ABCC2, ABCC4, ABCC6, ABCG2, ACE, ACHE, ACSL4, ADAMTS4, ADCY5, ADH5, ADORA1, ADORA2B, ADRA1B, ADRA1D, ADRA2A, ADRA2B, ADRA2C, ADRB1, ADRB2, ADRB3, AGTR1, AGTR2, AKR1B1, AKR1C1, AKR1C2, ALB, ALK, ALKBH2, ALOX5, ALPG, ALPL, AMY1A, AMY2A, ANXA1, ANXA2, APRT, AR, ARF6, ATOX1, ATP1A1, ATP6V1A, AURKA, AVPR1A, AVPR2, BCL2, BDNF, BGLAP, BLMH, BST1, C1QBP, C1QC, C1R, CA1, CA2, CACNA1A, CACNA1B, CACNA1I, CACNA2D1, CACNA2D2, CACNB2, CALM1, CASP3, CD3G, CD86, CFTR, CHRFAM7A, CHRM1, CHRM2, CHRM3, CHRM4, CHRM5, CHRNA4, CHRNA6, CHRNA7, CHUK, CKB, CLK3, CMPK1, CNR2, COMT, CPS1, CRABP2, CSF1R, CSF2RA, CSF2RB, CTSK, CXCR4, CYP11B1, CYP17A1, CYP1A1, CYP1A2, CYP27B1, CYP2A6, CYP2B6, CYP2C18, CYP2C19, CYP2C8, CYP2C9, CYP2D6, CYP2E1, CYP2J2, CYP3A4, CYP3A5, CYP3A7, CYP4F2, DARS2, DCK, DDR2, DHODH, DPP4, DRD1, DRD2, DRD3, DRD4, DRD5, EDNRA, EGF, EGFR, EGLN2, ENO3, EPHB4, ESR1, ESR2, ESRRG, F2R, FABP1, FABP2, FABP4, FABP7, FADS2, FCGR1A, FCGR2B, FCGR3A, FGA, FGF2, FGFR2, FGFR4, FKBP1A, FLT4, FOLR3, GABBR1, GABRA1, GABRA4, GABRB3, GABRG2, GABRG3, GABRR3, GAPDH, GCK, GCLC, GLO1, GLP1R, GLP2R, GLRA3, GLUL, GM2A, GNAT1, GNMT, GRIA1, GRIA2, GRIA3, GRIN3B, GSK3B, GSTM3, GSTP1, HAO1, HBA1, HDAC2, HIF1A, HNF1A, HPSE, HRH1, HRH3, HS3ST3A1, HSD11B1, HSD3B2, HSP90AA1, HSP90B1, HSPA8, HSPG2, HTR1A, HTR1F, HTR2A, HTR7, ICAM1, IDH1, IGFBP7, IL1A, IL1B, IL2RA, IL2RB, IL6, IL6R, IMPA1, INSR, ITPR1, JUN, KAT2B, KCNA3, KCNH2, KCNQ1, KCNQ4, KIT, KLK1, KLKB1, KRT2, LTA4H, LTF, MAEA, MAOB, MAPK1, MAPK8IP1, MB, MDM2, MET, MPL, MRS2, MT-ND1, MT2A, MTHFR, MUC2, MYL12A, NAT1, NCOA1, NFKB1, NPEPPS, NPY, NR1H4, NR1I2, NR1I3, NR3C1, NR3C2, NTRK2, NUCB1, ODC1, OPRD1, OPRK1, OPRM1, ORM1, P2RY12, PADI2, PAH, PARP1, PC, PDE9A, PDGFRA, PDGFRB, PDK3, PDXK, PFN2, PGR, PIK3CA, PIK3CD, PIK3R1, PIM1, PIN1, PKIA, PLA2G4A, PLAT, PNLIP, POLA1, PPARA, PPARD, PPARG, PPIA, PPP1CA, PPP2CA, PRKACA, PRKCA, PRKDC, PSMA3, PSMB5, PTGDR2, PTGER1, PTGER2, PTGER4, PTGFR, PTGS1, PTGS2, PTPN1, PTS, PVR, RAB5A, RAF1, RARB, RARG, ROCK2, RXRB, RXRG, S100A11, S1PR5, SCARB1, SCN1A, SCN5A, SDHD, SEC14L3, SERPINA6, SERPING1, SF3B3, SHBG, SHMT1, SIGMAR1, SIRT2, SLC10A2, SLC12A1, SLC16A1, SLC16A3, SLC16A7, SLC18A2, SLC19A1, SLC1A5, SLC22A1, SLC22A11, SLC22A2, SLC22A5, SLC22A6, SLC22A7, SLC22A8, SLC25A4, SLC2A8, SLC34A1, SLC36A1, SLC47A1, SLC47A2, SLC4A5, SLC6A1, SLC6A11, SLC6A14, SLC6A2, SLC6A4, SLC7A11, SLC7A5, SLCO1A2, SLCO1B1, SLCO1B3, SLCO4A1, SLCO4C1, SMO, SRD5A1, STAT3, SV2A, TARS2, TCN2, TEC, TF, TG, TNF, TNFSF11, TNK2, TOP1, TOP2A, TPSB2, TRAPPC5, TRPM7, TRPV1, TRPV3, TTR, TUBA1A, TUBA4A, TUBB3, TXNRD1, TXNRD2, UGT1A1, UGT1A4, UGT1A6, UGT1A9, UGT2B15, UGT2B7, VDR, VEGFA, VKORC1, YWHAZ
Column: 12920_2024_1927_MOESM3_ESM.xlsx-SupplementaryTable6-Unnamed_4

Genes (273): ABCB1, ABCB11, ABCB5, ABCC1, ABCC10, ABCC2, ABCC3, ABCC4, ABCC8, ABCG2, ACP1, ADA, ADCY2, ADORA1, ADRA1A, ADRA1B, ADRA2A, ADRA2B, ADRA2C, ADRB1, ADRB2, AGTR1, AHR, AKR1C3, AKR1C4, ALB, ALKBH3, ALPL, AMY1A, AMY2B, ANPEP, APOBR, AQP1, AR, ARF1, AURKA, AURKB, AVPR1B, BCHE, BCR, BHMT, C1QB, CA1, CA3, CA5B, CACNA1A, CACNA1C, CACNA1D, CACNA1I, CACNB2, CADPS2, CALM1, CAMK4, CASQ1, CBR1, CBS, CCS, CD3E, CD4, CES1, CFTR, CHRM1, CHRM3, CHRM4, CHRM5, CHRNA3, CHRNA7, CKM, CLDN16, CMTR1, CPT2, CSF1R, CSF2RA, CTSA, CYP11A1, CYP17A1, CYP1A1, CYP1B1, CYP26A1, CYP2A6, CYP2B6, CYP2C18, CYP2C19, CYP2C8, CYP2C9, CYP2D6, CYP2E1, CYP2J2, CYP2R1, CYP3A4, CYP3A43, CYP3A5, CYP3A7, CYP4A11, DPYD, DRD2, DRD4, DRD5, EDNRB, EGFR, ERBB2, ESR1, ESR2, F12, F2, F5, FABP3, FADS1, FCGR1A, FCGR3B, FGF2, FGFR1, FGFR4, FGR, FOLR1, FXYD2, GABRA1, GABRA2, GABRA5, GABRB1, GAMT, GC, GLRA1, GNAI1, GPHN, GRIA2, GRIN2D, GRIN3A, GRIN3B, GSTO1, HDAC3, HK1, HMGCR, HRH4, HSD11B1, HSD11B2, HSD3B2, HSP90B1, HTR1B, HTR1D, HTR2A, HTR2C, HTR3A, HTR7, IDE, IL1B, IL3, ITGA4, ITPKA, JAK1, KCNE1, KCNH2, KCNJ11, KCNJ12, KCNJ6, KCNQ3, KCNQ5, KIT, LALBA, LCK, LYZ, MAOB, MAP2, MAP2K1, MAPK3, METAP2, MMP9, MPL, MT-CYB, MT1A, MTOR, MTR, MYLK2, NARS2, NAT2, NFKB1, NOS2, NR1H2, NR1I2, NR3C1, NTRK1, NTRK2, NUDC, OPRD1, OPRM1, ORM1, ORM2, P4HA1, P4HA2, PCBD1, PCCA, PCK1, PDCD6, PDXK, PEF1, PGR, PIK3R3, PMP2, PMS2, PNPO, POU2F2, PPARA, PPARG, PPP2CA, PRKACA, PRKD1, PRSS1, PSMA2, PSMB1, PTGDR, PTGFR, PTGS2, PTPRS, PVALB, RAD51, RARB, RARG, RET, RRM1, RXRB, S1PR4, SCARB1, SCNN1A, SDC2, SEC14L3, SERPINA6, SETD7, SH2B3, SI, SIGMAR1, SLC12A2, SLC15A1, SLC16A3, SLC18A2, SLC22A2, SLC22A3, SLC22A6, SLC22A7, SLC22A8, SLC25A5, SLC2A1, SLC47A1, SLC47A2, SLC4A4, SLC51B, SLC5A2, SLC6A3, SLC6A6, SLCO1A2, SLCO1B1, SLCO1B3, SLCO2A1, SLCO2B1, SOD2, SREBF1, TAS1R2, TEK, TFPI, TNNC1, TOP1, TOP2A, TPH1, TRAPPC1, TRPA1, TUBA1C, TUBA4A, TUBB4A, TYMS, UGT1A1, UGT1A3, UGT2B7, VCAN, VEGFA
Column: 12920_2024_1927_MOESM3_ESM.xlsx-SupplementaryTable6-Unnamed_6

Paper: PMC11165726
